Paper: PMC12716710
Source: Rummagene, which extracts columns of genes from supplementary tables. Genes are given as human symbols even where the study used another organism, and not in the table's order.

Column: pbio.3003552.s011.xlsx-Fig3_data-Unnamed_25
Genes (5): PEX10 PEX12 PEX2 PEX5 PEX7
